Gene lists read by software from the paper's tables and supplementary files (Rummagene). Names were converted to human gene symbols, whatever the organism studied; row order is not kept.

Genes (11): BBS2, CERKL, EYS, MERTK, PDE6B, PRPF3, RHO, RP1, RPGR, TULP1, USH2A
Column: 13287_2020_Article_1870.nxml--Genetic_mutation
Caption: At baseline, the ORT had a mean value of **1**  Change of the structural parameters of the retina according to study timepoints and genetic mutation analysisT1RHORP1EYSUnknownRPGRC2ORFUSH2APDE6BMERTKPRPF3TULP1BBS2LCERKL

Paper: PMC7425139
